Source: Rummagene, which extracts columns of genes from supplementary tables. Genes are given as human symbols even where the study used another organism, and not in the table's order.

Genes (21): CDK2 CCND2 CCND3 CDKN2C CCNG2 CDKN3 CDK7 CDK5RAP2 CCNE1 CDK4 CCNI CDKL3 CCNG1 CDK5 CCND1 CDKN2A CDK10 CCNB1 CCNB2 CCNH CDKL1
Column: fgene-13-1053685.nxml--Gene
Caption: 0.21 in the risk factor-exposed group compared with the control group, as detailed in **Table 3**  Expression of candidate genes in chondrocytes derived from low selenium and T-2 toxin treated ratsControl groupCCNB1CCNG1CDK5CDKN1C

Paper: PMC9794764
